Source: Rummagene, which extracts columns of genes from supplementary tables. Genes are given as human symbols even where the study used another organism, and not in the table's order.

Genes (18): CCDC141 CCSER2 CXCL2 CXCL3 DMAC1 FBXL17 LCT LRRK2 MCM6 MED13L MRPS17 NUDT12 RASEF SEPTIN14 SYN3 TRAPPC9 TTN ZNF536
Column: pone.0030643.s004.xls-Taul1-Closest_coding_gene
Caption: Both coding (**Table S1**)  Summary of the SNPs displaying P-values<10E-4 and located within clusters of three such SNPs. For all the SNPs, the closest gene and the shortest distance to the gene in base pairs are indicated. (XLS)  Click here for additional data file

Paper: PMC3281861
